Paper: PMC8261504 (part 32 of 183)
Source: Rummagene, which extracts columns of genes from supplementary tables. Genes are given as human symbols even where the study used another organism, and not in the table's order.

Column: ADVS-8-2101458-s013.xlsx-S_Table_8_3_GSE21032-Unnamed_50
Caption: Supporting Table 8.3  Click here for additional data file
Genes (1681): ABCB5, ABCC1, ABCC4, ABHD14A, ACADM, ACADSB, ACAP1, ACBD5, ACKR1, ACKR3, ACLY, ACSL1, ACSL4, ACSM3, ACSS1, ACSS3, ACTA2, ACTB, ACTG1, ACTG2, ACTL6A, ACYP2, ADAM12, ADAM17, ADAMTS7, ADAMTS9, ADGRA1, ADGRG1, ADGRL3, ADPRM, ADRA1D, ADRB3, ADSL, ADTRP, AFF1, AGT, AGTR2, AHCY, AIF1, AKAP12, AKAP4, AKR1A1, AKR1C3, AKT1, ALAS1, ALDH18A1, ALDH1A3, ALDH1L1, ALDH3A2, ALDH4A1, ALDH8A1, ANAPC10, ANAPC16, ANKRD11, ANO6, AP1S2, AP1S3, AP2A1, AP2A2, APAF1, APC, APLNR, APLP1, APLP2, APOA2, APOBEC3B, APOBEC3C, APRT, AQP11, AQP3, AQP4, AQP5, AQP8, AR, ARF5, ARF6, ARFGEF2, ARHGAP15, ARHGAP29, ARHGAP35, ARHGDIA, ARHGDIB, ARHGEF11, ARHGEF7, ARHGEF9, ARID5B, ARL4A, ARL4C, ARPC1A, ARPC5L, ARRB1, ARVCF, ASCC1, ASNS, ASS1, ATF2, ATF3, ATF7IP, ATOH1, ATOSA, ATOSB, ATP10A, ATP1A1, ATP1B2, ATP2B1, ATP2B3, ATP5F1E, ATP5MC2, ATP5MC3, ATP5ME, ATP5PO, ATP6V0D1, ATP6V1C1, ATP6V1E2, ATXN2L, AURKB, AXIN2, AXL, B2M, B3GNT7, B4GALT1, B4GALT4, B4GALT5, BACH2, BAGE, BAHCC1, BASP1, BAZ1B, BAZ2B, BBLN, BBS4, BCAP31, BCAT2, BCCIP, BCL2, BCL2L1, BCL2L11, BCL2L2, BCL3, BCL6, BCL6B, BECN1, BEST3, BET1, BHLHE41, BICC1, BIN1, BLM, BMP5, BMP6, BMP7, BMP8B, BNC1, BNIP3, BPGM, BPHL, BRCA1, BRD3, BRINP3, BST2, BTBD1, BTG1, BUB1, BUB1B, C19orf53, C1QB, C1QC, C1QTNF1, C1orf210, C2CD2L, C2orf69, C3AR1, C3orf18, C3orf52, C4BPA, C5orf15, C6orf118, C9orf152, CA12, CAD, CALCA, CALCRL, CALM3, CAMK2A, CAP2, CAPG, CARTPT, CASP1, CASP2, CASP3, CASP6, CASP7, CASP9, CAVIN2, CBL, CBLN4, CBX3, CBX6, CCDC121, CCDC125, CCDC148, CCDC22, CCDC86, CCL19, CCL20, CCL28, CCL3, CCL4, CCL7, CCN1, CCN2, CCN5, CCNA2, CCNB2, CCND2, CCND3, CCNE2, CCNF, CCNG2, CCNH, CCR5, CCT4, CCT7, CD22, CD38, CD3G, CD4, CD44, CD47, CD48, CD5, CD55, CD70, CD83, CD99, CDA, CDC20, CDC23, CDC25C, CDC26, CDC42, CDC42BPA, CDC42EP4, CDC50B, CDC73, CDCA3, CDCP1, CDH1, CDH15, CDK1, CDK2, CDK2AP1, CDK4, CDK5RAP2, CDKN1A, CDKN1C, CDKN3, CDX4, CEBPB, CEBPD, CEMIP, CENPE, CENPU, CENPV, CEP192, CEP250, CEP43, CFD, CFHR2, CFL1, CFLAR, CGAS, CHCHD6, CHEK2, CHIC1, CHMP2B, CHMP4C, CIAPIN1, CIBAR1, CITED1, CITED2, CKM, CKS1B, CKS2, CLASP1, CLDN16, CLDN20, CLDN4, CLEC1A, CLIP2, CLOCK, CLSPN, CLTA, CLU, CNR1, CNTD1, COBL, COG6, COL11A2, COL16A1, COL17A1, COL21A1, COL3A1, COL4A5, COL4A6, COL6A2, COL6A3, COMP, COPB2, COX15, COX19, COX6B1, COX8A, CP, CPB2, CPE, CPNE8, CPOX, CPSF1, CPT1A, CPT1C, CPZ, CR2, CREB3L2, CREBBP, CREBL2, CREM, CRK, CRMP1, CRYBG2, CSF2, CSF3, CSMD1, CSRNP1, CTPS1, CTSA, CTSG, CTSV, CTSZ, CUBN, CXCL12, CXCL2, CXCL6, CXCL9, CXCR4, CYBRD1, CYP11B2, CYP17A1, CYP1B1, CYP26B1, CYP2W1, CYP39A1, CYP3A43, CYP4B1, CYP4F11, CYP51A1, CYP8B1, CYRIB, D2HGDH, DAB2, DAD1, DAGLB, DAPK2, DBI, DBNL, DCTN6, DCTPP1, DDAH2, DDB2, DDIAS, DDIT3, DDR1, DDX17, DDX39B, DDX3X, DDX5, DDX52, DEDD, DEFB124, DEFB126, DEFB134, DENND2B, DENND5A, DEPDC1, DERL1, DGKQ, DHCR7, DHH, DHRS1, DHRS2, DHTKD1, DHX9, DIABLO, DIO1, DKK1, DLAT, DLG1, DLGAP5, DLX5, DNA2, DNAAF19, DNAJA1, DNAJB13, DNAJB6, DNAJC17, DNAJC3, DNALI1, DNM1, DNM1L, DOCK2, DOLK, DPM3, DPP3, DPP7, DPY30, DRC9, DSC1, DSP, DTL, DTX1, DTYMK, DUSP16, DUSP22, DUSP23, DUSP5, DUSP6, DUT, DYNC1LI1, DZIP1, E2F4, EBF1, ECE1, ECM2, ECSIT, ECT2, EDNRA, EEF1B2, EEF1E1, EGFL6, EGFR, EGR1, EGR2, EGR3, EHD3, EIF2A, EIF3D, EIF3F, EIF4E, EIF4E3, EIF5B, ELL2, ELMO1, ELOVL3, ELOVL6, ENC1, ENDOD1, ENG, ENO2, ENO3, ENPP4, ENTPD4, ENY2, EP300, EPB41L1, EPHA4, EPN2, EPN3, ERBB2, ERBB3, ERBB4, ERCC6, ESR1, ESRP1, ESS2, ETFB, ETHE1, ETS1, ETS2, ETV1, ETV4, ETV7, EVA1A, EVA1B, EVI2A, EWSR1, EXOSC2, EXPH5, EXT1, EZH2, F2R, F3, FABP2, FABP3, FADS3, FAH, FAM13B, FAM162A, FAM234B, FAM3A, FAM50A, FAS, FBRSL1, FBXO11, FBXO44, FBXO5, FBXW7, FCER1G, FCF1, FCGR2B, FEN1, FERRY3, FGF19, FGF20, FGF6, FGF9, FGFBP1, FGFR1, FHAD1, FHOD3, FKBP15, FKBP2, FKBP5, FLNA, FMNL2, FMO3, FN1, FNBP1, FNDC8, FOLR1, FOS, FOSL1, FOXA3, FOXC1, FOXD4, FOXM1, FOXO1, FOXO3, FPR2, FRYL, FRZB, FSTL1, FTL, FUBP3, FURIN, FUT8, FXYD6, FYN, G2E3, G3BP1, GAB1, GAB2, GABARAPL1, GABBR1, GABPB2, GABRA5, GABRP, GABRR1, GADD45A, GALK2, GALR2, GANC, GAS7, GASK1B, GAST, GATA3, GCH1, GCLC, GCN1, GDPD3, GET3, GFPT2, GFRA4, GGA2, GHR, GIP, GJC1, GK, GLRX, GLUD2, GLYAT, GMPPA, GMPR2, GNAI3, GNB1, GNB4, GNB5, GNG12, GNG7, GNG8, GNL3L, GNPAT, GNS, GOLM1, GPANK1, GPD1, GPD1L, GPI, GPM6B, GPN3, GPR15LG, GPR18, GPR4, GPR63, GPS2, GPSM2, GPX1, GPX3, GRAMD2B, GRB14, GRB2, GRHPR, GRP, GSE1, GSK3B, GSTA4, GSTO1, GTF2A1, GTF2A2, GTF2F1, GTF2H1, GYG1, GYPB, GZMB, H2AC14, H2AC8, H2AX, H2AZ1, H2AZ2, H2BC14, H3-3B, H3C6, H4C11, H4C16, H4C8, H4C9, HACD2, HACD3, HACL1, HAS1, HBB, HCN2, HDAC1, HDAC4, HDGF, HDHD5, HEATR3, HECTD1, HEG1, HERC1, HERC2, HERPUD1, HEXIM1, HEY1, HGD, HGF, HHEX, HIC1, HIF1A, HINT1, HIVEP3, HLA-A, HLA-DPA1, HLA-DQA2, HLA-DRA, HLA-DRB1, HLA-DRB4, HLA-E, HLA-G, HLF, HMG20A, HMGA1, HMGCS1, HMGCS2, HMOX1, HNRNPA2B1, HNRNPDL, HNRNPH2, HNRNPU, HOXA10, HOXA3, HOXA9, HOXC8, HPCAL1, HPS4, HPSE, HRAS, HRH1, HSD11B1, HSD17B4, HSF4, HSP90AB1, HSP90B1, HSPA13, HSPA1A, HSPA2, HSPA4, HSPA5, HSPA8, HSPB8, HSPD1, HSPG2, HYPK, IAH1, IARS1, ICOSLG, ID2, IDH3A, IDO1, IER3IP1, IFI16, IFIT2, IFITM1, IFITM2, IFNA13, IFNB1, IFNG, IFRD2, IGFBP2, IGFBP3, IKBIP, IL12A, IL13, IL15RA, IL17RC, IL18, IL18RAP, IL1B, IL1R1, IL1RAP, IL23A, IL24, IL2RB, IL31RA, IL6R, IL6ST, ILF2, IMMP1L, IMP3, INCENP, INF2, INHBA, INPPL1, INSL3, IQSEC1, IRAK1, IRF3, IRF7, IRF9, IRS1, ISCU, ISG15, ITGA11, ITGAM, ITGB1, ITGB2, ITGB7, ITK, ITPR2, JAK2, JAM2, JAZF1, JKAMP, JUN, JUNB, JUND, JUP, KAT2A, KAT8, KBTBD2, KBTBD8, KCND2, KCNG4, KCNJ11, KCNJ5, KCNJ9, KCNN3, KCNN4, KIAA0586, KIAA0930, KIF15, KIF22, KIF23, KIF4A, KIF5B, KIR3DL1, KISS1R, KLF12, KLF5, KLF6, KLHL28, KLHL9, KLK7, KLK9, KMO, KNL1, KNOP1, KNTC1, KPNA4, KPNA5, KRAS, KRT23, KRT24, KRT32, KRTAP13-2, KYNU, LAMB1, LAMC2, LANCL2, LASP1, LBP, LBR, LBX1, LCK, LCORL, LDHA, LECT2, LGMN, LHX6, LIFR, LILRB1, LILRB5, LIMS1, LMNB1, LOXL2, LRP3, LRP8, LSM1, LSM3, LSM4, LSP1, LSR, LST1, LTB, LTBP4, LTN1, LY6E, LY6H, LYSET, LYSMD2, LYZ, MAD2L1, MADCAM1, MAFB, MAFF, MAFG, MAGI2, MAGOHB, MALL, MAML2, MAN2A1, MAOA, MAP1B, MAP2K1, MAP2K5, MAP3K14, MAP3K5, MAP3K7, MAP4K1, MAPK1, MAPK10, MAPK11, MAPK6, MAPK7, MAPK8, MAPKAPK2, MAPRE1, MAST3, MBTPS2, MCAM, MCM10, MCM2, MCM3, MEF2D, MELTF, METTL26, MFAP3L, MFAP4, MFNG, MFSD11, MGAT2, MGAT5B, MICU1, MIF, MINAR2, MINPP1, MIPEP, MITF, MLH1, MMP13, MMP3, MMP9, MMS22L, MOGS, MORC3, MPDZ, MPEG1, MRE11, MROH1, MRPL42, MRPS18A, MRPS31, MRPS6, MSMO1, MSRB3, MT-CYB, MT1A, MT1E, MT1H, MT1X, MT2A, MTAP, MTCL1, MTMR3, MTSS1, MUCL1, MX1, MX2, MXD4, MYB, MYBBP1A, MYBL2, MYBPC2, MYBPH, MYC, MYCBP, MYCN, MYL10, MYL3, MYL5, MYLIP, MYO5A, MYO9B, MYOF, N4BP2L1, NAP1L1, NAPRT, NASP, NAV3, NAXE, NCAN, NCAPG2, NCBP1, NCDN, NCF4, NCOA1, NCOA4, NCOR2, NDFIP1, NDRG1, NDST2, NDUFA10, NDUFB3, NDUFB8, NDUFC2, NDUFS1, NDUFS6, NDUFS8, NEB, NECAP1, NEDD1, NEDD4, NEIL3, NEK2, NEK6, NEK7, NELFE, NET1, NEU3, NEUROG3, NF2, NFAT5, NFATC1, NFATC2, NFATC3, NFE2L2, NFIB, NFIX, NFKBIA, NFYA, NGFR, NGLY1, NHERF1, NHP2, NIP7, NIPBL, NIPSNAP3A, NKX2-1, NLRP1, NME1, NME2, NME3, NMI, NNAT, NOC4L, NOCT, NOL7, NOP16, NOP56, NOTCH3, NPAS2, NPAT, NPTX1, NPTXR, NR1D2, NR1H2, NR2F2, NR4A2, NR4A3, NRAP, NRAS, NRBP2, NRIP1, NRXN1, NRXN3, NSG1, NT5DC2, NT5E, NTRK3, NTS, NUAK2, NUCKS1, NUDCD2, NUDT15, NUDT4, NUDT7, NUP214, NUP93, OAS3, OAT, OBSCN, OCIAD2, OLIG2, OMG, OMP, ONECUT2, OR10T2, OR4D1, OR52R1, ORC2, OTUB2, OTUD3, PABPN1, PAICS, PAK2, PALLD, PALS1, PAPOLA, PARN, PAX2, PBRM1, PCDH9, PCDHB10, PCF11, PCK1, PCMTD2, PCNA, PCOLCE2, PCYOX1, PDE4C, PDE5A, PDE6A, PDE7A, PDE7B, PDGFA, PDGFB, PDIA6, PDK1, PDPK1, PDPN, PDYN, PEG10, PER2, PFDN4, PFKL, PFKP, PGAM1, PGM2, PGRMC1, PHB1, PHF5A, PHLPP1, PHYKPL, PIK3C2B, PIK3CA, PIK3CD, PIK3IP1, PIK3R1, PIK3R2, PIK3R5, PIK3R6, PIM1, PINK1, PIPOX, PIWIL4, PKDCC, PKIA, PKM, PKN2, PLA2G2D, PLA2G4A, PLA2G6, PLAUR, PLCB3, PLCD1, PLCG1, PLD2, PLEKHA2, PLEKHM1, PLEKHM2, PLK1, PLK2, PLLP, PLOD1, PLOD3, PLPBP, PLPP3, PLXDC2, PML, PMP22, PNN, PNP, PNPLA1, PNPLA3, PNPLA4, PNPLA6, PNRC2, POLA1, POLE, POLR2A, POLR2B, POLR2F, POLR2I, POLR2K, POLR3K, PON2, POP5, POT1, POU3F1, PPARD, PPFIA3, PPHLN1, PPIF, PPM1J, PPP1CB, PPP1R15A, PPP1R17, PPP2CA, PPP2R5C, PPP2R5D, PPP3CB, PRDM15, PRH1, PRIM1, PRKAA1, PRKAB1, PRKACA, PRKACG, PRKAR1A, PRKCA, PRKCB, PRKCE, PRKCH, PRKCZ, PRKG2, PRLR, PRMT7, PRNP, PROS1, PRPF18, PRPF40B, PRR15L, PRSS8, PSEN2, PSMA2, PSMA4, PSMA7, PSMB2, PSMB3, PSMB4, PSMB5, PSMB6, PSMB8, PSMB9, PSMC1, PSMC6, PSMD1, PSMD10, PSMD11, PSMD12, PSMD13, PSMD14, PSMD4, PSMD5, PSMD8, PSMD9, PSME1, PSME2, PSORS1C2, PSPC1, PTBP1, PTEN, PTGER2, PTGIR, PTGR3, PTGS2, PTH1R, PTHLH, PTK7, PTN, PTPA, PTPN1, PTPN2, PTPN21, PTPN6, PTPRF, PTPRG, PTS, PTTG1, PVR, PYGL, QDPR, RAB13, RAB14, RAB33A, RAB3B, RAB4A, RAB5A, RAB8A, RAB9A, RABEPK, RACK1, RAD1, RAD23B, RAD51, RAD51AP1, RAD51B, RAD54L, RAE1, RALY, RAN, RANBP2, RAPGEF3, RAPGEF4, RASGRP1, RB1, RBBP6, RBL2, RBM3, RBM4B, RBMXL2, RBX1, RCOR1, RCSD1, RDH11, REEP1, REEP5, REM2, RERG, RESF1, REV3L, RFC5, RFFL, RGCC, RGS1, RGS14, RGS4, RHEB, RHOB, RHOC, RHOG, RHPN1, RICTOR, RIOK3, RIPK1, RIT2, RMND5B, RNASE2, RNASE4, RNF141, RNF166, RNF182, RNF19A, RNF6, ROCK2, RPA1, RPA2, RPE, RPH3A, RPIA, RPL10L, RPL11, RPL13, RPL15, RPL21, RPL22L1, RPL28, RPL3, RPL36A, RPL37, RPL4, RPL9, RPLP0, RPS11, RPS16, RPS19, RPS2, RPS27, RPS27A, RPS3A, RPS5, RRP9, RRS1, RSBN1, RTBDN, RTN1, RTP4, RUNX1, RUVBL2, RYR3, S100A4, S100P, SAMD8, SAMTOR, SAPCD1, SAT1, SBSPON, SCGB2A1, SCHIP1, SCML2, SCN1B, SCO2, SCRIB, SCUBE2, SDC1, SDC4, SDHA, SDHAF4, SDK2, SEC14L1, SEC24D, SELENBP1, SELENOM, SELPLG, SERBP1, SERPINA5, SERPINE1, SERPING1, SERTAD3, SESN1, SF3B1, SF3B5, SFN, SGCB, SGK3, SH3BGRL3, SH3BP4, SH3GLB1, SIN3A, SIPA1, SIX1, SKI, SKIL, SKP1, SLAMF7, SLC11A2, SLC16A3, SLC17A1, SLC17A4, SLC1A4, SLC24A3, SLC25A13, SLC25A16, SLC29A1, SLC2A1, SLC2A10, SLC2A2, SLC2A3, SLC33A1, SLC35D1, SLC40A1, SLC44A1, SLC44A3, SLC5A11, SLC5A3, SLC5A6, SLC5A7, SLC67A1, SLC7A11, SLC7A2, SLC7A5, SLC7A6, SLITRK6, SLPI, SMAD2, SMAD5, SMARCA1, SMC2, SMCHD1, SMCP, SMG9, SMIM14, SMO, SMPD3, SMURF1, SMURF2, SNAI1, SNAI2, SNAP23, SNAP91, SNAPC5, SNRPD1, SNTB1, SNX12, SNX7, SOD1, SOD2, SORD, SOS1, SOX4, SOX9, SPAG1, SPAG5, SPATA2L, SPATS2, SPATS2L, SPG21, SPHK2, SPI1, SPINK1, SPPL3, SPTB, SPTBN1, SQOR, SRGN, SRP9, SRRM2, SRSF1, SRSF11, SRXN1, SS18L1, SSBP2, SSBP4, SSR4, SSTR1, SSX3, ST13, ST18, ST3GAL1, ST3GAL2, ST8SIA4, STAB2, STAG2, STAT5B, STC1, STC2, STK38, STOM, STS, STX5, STXBP5, SUCLA2, SUCLG1, SUGCT, SUGP2, SUOX, SYDE1, SYK, SYNPO, SYNPO2, TAB2, TACC1, TACC3, TACR2, TADA2A, TAF2, TAF4B, TAGAP, TAGLN, TAPBP, TASOR, TAX1BP3, TCF4, TCF7L2, TCFL5, TCL1A, TDG, TELO2, TERF2IP, TERT, TES, TFDP2, TFPI, TFRC, TGFB1, TGFB2, TGFBI, TGFBR2, TGFBR3, TGIF1, THBD, THBS1, THNSL2, THOC5, THOP1, TIAL1, TIAM1, TICAM1, TIMM8B, TIMP1, TIMP2, TIPARP, TIPIN, TKT, TLR5, TM9SF4, TMBIM4, TMCO6, TMEM107, TMEM120A, TMEM141, TMEM144, TMEM167B, TMEM176A, TMEM229A, TMEM45A, TMEM86A, TMPO, TMPRSS4, TMX4, TNC, TNF, TNFAIP1, TNFAIP2, TNFAIP3, TNFRSF13C, TNFRSF9, TNIP2, TNNI3, TOMM20, TOMM7, TOP3A, TOX3, TOX4, TP53RK, TP63, TPM1, TPT1, TRADD, TRAF2, TRAF3, TRAF4, TRAK2, TRAPPC10, TRIM24, TRIM26, TRIM28, TRIM47, TRIM52, TRIM73, TRMT5, TRRAP, TSC22D3, TSG101, TSPAN17, TSPAN7, TTC3, TTC36, TTC9, TTK, TUBA3C, TUBB2A, TUBB4B, TUBG1, TUT4, TXN, TXNIP, TYMP, TYRO3, UAP1, UBA1, UBA5, UBAP2L, UBASH3A, UBC, UBE2B, UBE2C, UBE2D1, UBE2D2, UBE2D4, UBE2G1, UBE2I, UBE2S, UBE2T, UBL5, UBR5, UBXN4, UCP2, UGGT1, UGT1A8, UHRF1, UPF3A, UQCR10, URGCP, URI1, USE1, USP12, USP15, USP24, USP36, USP53, USP9X, VAMP2, VAMP4, VARS1, VARS2, VASP, VAV2, VAV3, VCAN, VCP, VDAC3, VDR, VEGFB, VEZT, VNN1, VPS52, VPS54, VTN, VWA5A, WFDC2, WFDC5, WIPF1, WLS, WNK2, WNT4, WNT5A, WNT5B, XAF1, XIAP, XPNPEP1, XPO4, XPO6, XRCC5, YIF1A, YIPF5, YTHDC2, YWHAE, YWHAH, YWHAQ, YWHAZ, ZBTB18, ZBTB20, ZBTB43, ZC2HC1A, ZC3H11A, ZC3HAV1, ZDHHC11, ZEB2, ZFHX2, ZFHX4, ZFP36L1, ZKSCAN1, ZMYND8, ZNF180, ZNF217, ZNF32, ZNF331, ZNF367, ZNF384, ZNF385A, ZNF420, ZNF512B, ZNF532, ZNF593, ZNF658, ZNF703, ZNF705G, ZNF79, ZNF862, ZSWIM6, ZYX

Column: ADVS-8-2101458-s013.xlsx-S_Table_8_3_GSE21032-Unnamed_51
Caption: Supporting Table 8.3  Click here for additional data file
Genes (1681): AAAS, ABCB6, ABCD4, ABCG5, ABHD14A, ABI1, ABI3, ACADM, ACADS, ACKR1, ACTB, ACTG2, ACY1, ADAM17, ADAM8, ADAMTS1, ADAMTS6, ADAMTSL1, ADAR, ADCY4, ADCY9, ADD2, ADGRE1, ADGRG1, ADK, ADM, ADNP, ADORA2A, ADORA2B, ADRA1B, AFF3, AFF4, AGER, AGFG1, AGTR2, AGXT, AHCYL2, AHDC1, AHNAK, AHNAK2, AIFM2, AIP, AJM1, AK2, AKAP10, AKAP5, AKR1B10, AKR7A3, AKT1, AKT1S1, AKT3, ALAS1, ALDH1A1, ALDH3A1, ALDH3B1, ALDH6A1, ALDH7A1, ALDOB, ALDOC, ALG9, ALOX12, ALPK2, AMN, AMY2A, ANGPT1, ANGPTL3, ANGPTL4, ANKRD1, ANKRD11, ANXA2, AP2B1, AP3D1, AP3M1, AP3M2, APAF1, APC, APLNR, APOBEC3B, APOC2, APOD, APOE, AQP5, AQR, ARAF, ARAP2, ARFGEF3, ARG1, ARHGAP1, ARHGAP5, ARHGAP9, ARHGDIB, ARHGEF17, ARL4C, ARPP19, ARPP21, ARRB2, ARX, ASAP1, ASB13, ASIC1, ASNS, ATAD1, ATF2, ATF3, ATF4, ATM, ATP1B3, ATP2B1, ATP4A, ATP5F1E, ATP5PO, ATP6V1H, ATR, ATXN1, ATXN2, AURKA, AURKB, AUTS2, B2M, B3GAT1, B4GALT2, BAD, BAIAP2L1, BAMBI, BARD1, BAZ2B, BBC3, BCKDHA, BCL2, BCL6, BEX3, BICD2, BIRC2, BLM, BMERB1, BMX, BNIP3, BPGM, BPIFB1, BRD8, BTG1, BTG2, BTK, C10orf90, C1QB, C1orf210, C22orf39, C2orf68, C3, C3orf70, C4B, C5AR1, C5AR2, C6orf58, C9orf40, CA1, CA3, CAB39, CALB2, CALCOCO1, CAMK2A, CAMK2B, CAMK4, CAND2, CAP1, CAPN1, CAPN8, CAPNS2, CARHSP1, CASK, CASP1, CASP3, CASP8, CAVIN2, CBL, CBR3, CBX4, CCBE1, CCDC34, CCDC88A, CCDC92, CCL1, CCL17, CCL18, CCL2, CCL20, CCL21, CCL7, CCL8, CCN1, CCN2, CCNA1, CCNB1, CCNB2, CCND1, CCND2, CCNF, CCNG1, CCNG2, CCNL2, CCNT1, CCR1, CCT4, CD160, CD24, CD244, CD37, CD40, CD44, CD46, CD53, CD58, CD6, CD72, CD83, CD9, CDC23, CDC25A, CDC37L1, CDC42EP3, CDC45, CDC6, CDH1, CDH24, CDH3, CDH8, CDHR4, CDIP1, CDIPT, CDK2, CDK2AP2, CDK4, CDK5R1, CDK9, CDKN1A, CDKN3, CDR2, CDR2L, CDS1, CDS2, CDT1, CELSR2, CENPC, CENPH, CENPM, CENPN, CEP112, CEP170B, CEPT1, CES1, CFAP20, CFAP410, CFHR1, CFHR2, CFI, CFLAR, CGAS, CGREF1, CHAF1A, CHD4, CHD5, CHD7, CHEK1, CHEK2, CHKA, CHMP1A, CHMP1B, CHMP2B, CHN1, CHPT1, CHST1, CHST7, CHUK, CIDEB, CIITA, CILP, CIRBP, CIT, CITED2, CKAP2, CKLF, CKS2, CLCN3, CLDN11, CLDN7, CLEC1B, CLEC2B, CLEC3B, CLEC4A, CLGN, CLIC2, CLK1, CLTB, CMC4, CMPK2, CMTM3, CMTM6, CNIH2, CNN1, CNR2, COASY, COG3, COL11A1, COL1A1, COL1A2, COL28A1, COL5A1, COL5A2, COL6A3, COL9A2, COP1, COPA, COX5A, COX7A2, COX7C, CP, CPD, CPEB1, CPLX2, CPM, CPSF6, CRABP2, CRAT, CREB1, CREM, CRIM1, CRIP1, CRIP2, CRISPLD1, CRLF1, CRMP1, CRYL1, CRYZ, CSF1R, CSNK1A1, CSNK2B, CSTF2, CTNNA1, CTNNAL1, CTNNBL1, CTPS1, CTSK, CTSW, CUBN, CUL1, CX3CR1, CXCL13, CXCR4, CXXC1, CYB5A, CYBB, CYFIP2, CYP17A1, CYP1B1, CYP26B1, CYP39A1, CYP4A22, CYP7B1, DAAM1, DAGLB, DAPK1, DBF4, DBT, DCAF16, DCLK1, DCPS, DCTN1, DDC, DDIT3, DDIT4, DDOST, DDX5, DDX60, DEFB131A, DEGS1, DESI1, DESI2, DGKD, DGUOK, DHFR, DHX38, DHX9, DIDO1, DIS3, DKC1, DMXL1, DNAJB5, DNAJB6, DNAJC12, DNAJC8, DNASE2, DNM2, DNM3, DNMT1, DNPEP, DNTTIP2, DPCD, DPM1, DPT, DPY19L1, DPYSL2, DRAM1, DTL, DUSP1, DUSP14, DUSP18, DUSP26, DUSP4, DUSP5, DUSP6, DYNC1LI1, DYNLRB1, DYRK2, E2F1, E2F3, E2F8, EBF1, ECH1, ECHDC2, ECSIT, EDEM2, EDN1, EDN2, EEPD1, EFEMP2, EFNA5, EFNB1, EFTUD2, EGFR, EGR1, EGR2, EGR3, EHD2, EHD3, EI24, EIF1AX, EIF2AK2, EIF2AK3, EIF2S1, EIF3A, EIF3B, EIF3F, EIF3M, EIF4A3, EIF4B, EIF4E3, EIF4H, ELANE, ELF1, ELF3, ELK3, ELMO1, EMB, EMC10, EMC8, EMCN, EMP1, EMP3, ENO2, ENPP1, ENPP5, ENTPD1, EP300, EPDR1, EPHA2, EPPIN, EPPK1, ERBB2, ERCC1, ERG28, ERI3, ETV4, EVI2A, EXOSC3, EXOSC7, EYA2, EZR, F11R, F2RL1, F3, FABP7, FAM117A, FAM161A, FAM163B, FAM216A, FAM222A, FAM3D, FANCI, FANCL, FAS, FASTK, FAXDC2, FBP1, FBXO4, FBXW7, FCER1G, FCGR2B, FCMR, FDFT1, FDPS, FEN1, FGD3, FGF18, FGF20, FGF22, FH, FIGNL1, FKBP14, FKBP4, FLT1, FMO3, FNDC3A, FNDC4, FOS, FOXC1, FOXF1, FOXN3, FOXO3, FREM2, FRMD4B, FRS2, FXYD3, FXYD5, FXYD6, FYB2, FYN, FZD5, FZD9, G0S2, G3BP1, G6PC1, GAB1, GAB2, GABBR1, GABRA4, GABRA6, GAD1, GADD45B, GAGE6, GALE, GALNS, GANAB, GAPDH, GATA2, GATA5, GATD3, GCLM, GDA, GDF5, GDPD5, GEMIN2, GEMIN5, GFER, GFPT1, GGA1, GGCT, GGH, GHR, GIMAP4, GJA4, GJB4, GK, GLMN, GLP1R, GLS2, GMPPB, GMPS, GNAI1, GNAO1, GNAS, GNG10, GNG12, GNG13, GNG2, GNL1, GNL3, GOLPH3, GOLPH3L, GOSR2, GPAM, GPC3, GPCPD1, GPI, GPLD1, GPR171, GPR183, GPR27, GPRC5A, GPRC6A, GPT2, GRAP2, GRB10, GRB2, GREB1, GRHL2, GRN, GSK3A, GSPT1, GSTA3, GSTK1, GSTM3, GTF2B, GTF2E1, GTF2F2, GTF2H1, GTF2H2, GTF2H4, GTPBP2, GTSE1, GUCA1A, GULP1, GYG2, H1-10, H2AC14, H2AC18, H2AC19, H2AC6, H2AZ2, H2BC21, H3C11, H4C2, H4C9, HAAO, HAPLN1, HAS2, HAUS2, HAUS3, HBB, HBD, HCFC1R1, HCK, HCLS1, HDAC2, HDAC3, HDAC9, HDLBP, HEBP1, HERPUD2, HES1, HES5, HES6, HGF, HIC2, HIF3A, HIKESHI, HIPK1, HJURP, HJV, HLA-A, HLA-DOB, HLA-DQB1, HLA-DRB1, HLA-DRB3, HLA-DRB5, HLA-E, HLA-F, HMGB2, HMGCS1, HMHB1, HMOX1, HNRNPA1, HNRNPH1, HNRNPK, HNRNPR, HOOK3, HOXA10, HOXA11, HOXA3, HOXA9, HOXB2, HOXB6, HOXB9, HPGDS, HPRT1, HRAS, HS6ST2, HSD17B4, HSDL2, HSF2, HSP90AA1, HSP90B1, HSPA13, HSPA1B, HSPA5, HTR1B, HTR2C, IARS1, ICAM2, ID3, IDNK, IER2, IFFO1, IFI35, IFI44, IFI6, IFITM1, IFITM2, IFNA1, IFNA5, IFNG, IFNGR2, IFRD1, IGDCC4, IGF1, IGF2BP3, IGFBP5, IKBKG, IKZF1, IKZF3, IL10, IL10RA, IL18, IL18R1, IL1B, IL1R1, IL2, IL33, IL36A, IL4, IL6, IL6ST, ILK, INAVA, INPP5F, INSIG1, IP6K1, IPO4, IPPK, IRAG2, IRAK1, IREB2, IRF3, IRF7, IRS2, ISG15, ISG20, ISYNA1, ITGA4, ITGA7, ITGAV, ITGB2, ITGB5, ITK, ITM2A, ITM2C, ITPKB, ITPR3, ITSN1, IVD, IVNS1ABP, JAK1, JAK2, JMY, JUND, KANK1, KAT2B, KCNA4, KCNB2, KCND3, KCNH2, KCNJ6, KCNMA1, KDM1A, KDM6A, KDM7A, KHDC1L, KHDC4, KIAA0408, KIF14, KIF18A, KIF20A, KIF22, KIF24, KIF26A, KIF2C, KIF4A, KLC1, KLC3, KLF2, KLF6, KLHL21, KLHL29, KLK5, KLK6, KLRC2, KPNA2, KPNA3, KPNA5, KRAS, KREMEN1, KRT28, KRT38, KRT7, KRT76, L2HGDH, LAIR2, LAMB1, LAMC1, LAMP3, LANCL2, LAT, LATS2, LBR, LCN15, LCN2, LCP1, LDHA, LDOC1, LEMD3, LEPR, LGALS3, LGALS9, LGMN, LHFPL2, LHFPL6, LIF, LIMA1, LIMK1, LIMS1, LIN54, LIPC, LOC728392, LOXL4, LPIN1, LPL, LRRC2, LRRC59, LRRFIP1, LSM2, LSM3, LTA, LTBP4, LUC7L3, LUM, LXN, LY6K, LYPLA1, LYVE1, M6PR, MACF1, MAF, MAG, MAGEA3, MALL, MAML3, MAN2A2, MAN2B1, MAP1B, MAP2K1, MAP2K3, MAP3K1, MAP3K20, MAP3K5, MAP3K7, MAP3K8, MAP4, MAP4K4, MAP6, MAPK1, MAPK14, MAPK3, MAPK4, MAPK9, MAPKAPK3, MARCKS, MAT2A, MATR3, MBOAT2, MBP, MCEE, MCM3, MCM5, MCM7, MDC1, MDM2, MED31, MEF2C, MEIS1, MERTK, MET, METTL9, MFF, MICALL2, MITF, MLLT1, MLLT10, MMP2, MMP9, MN1, MORC2, MOS, MPDU1, MRE11, MRGPRG, MRPL28, MRPL51, MRPS12, MRPS33, MSC, MST1R, MSX1, MT-ND1, MT1X, MTAP, MTERF2, MTHFD1, MTHFD1L, MTMR1, MTMR11, MTMR2, MTOR, MTTP, MTUS1, MUC4, MUTYH, MX2, MXI1, MYB, MYBL1, MYC, MYCN, MYH11, MYH14, MYH2, MYH3, MYH8, MYL4, MYLIP, MYO10, MYO1C, MYO7A, MYO9B, NACC1, NACC2, NAGK, NANS, NAP1L1, NBN, NCF2, NCK2, NCKAP5, NCOA3, NCOA4, NCOA7, NCOR2, NCS1, NDN, NDRG1, NDRG2, NDUFA1, NDUFA2, NDUFA7, NDUFAB1, NDUFB1, NDUFB4, NDUFB5, NDUFC1, NDUFS4, NEK2, NEK4, NETO1, NFATC1, NFATC3, NFE2L2, NFIC, NFIL3, NFIX, NFKBIA, NFKBIE, NFKBIL1, NIBAN1, NKD1, NLN, NLRP6, NME5, NMT1, NOA1, NOP2, NOS1, NOTCH1, NOXO1, NPAP1, NPAS3, NPR3, NPTN, NPTX2, NR2E1, NR3C1, NR4A1, NR4A3, NR5A1, NRAS, NRCAM, NRTN, NSD1, NT5DC1, NTAN1, NTRK2, NTSR1, NUBP2, NUCB2, NUDC, NUP188, NUP214, NUSAP1, NUTM2F, OGFRL1, OGT, OPTC, OR10X1, OR2T34, ORC4, OS9, OSM, OTUB1, OTUD1, P3H2, PAICS, PAK2, PAK5, PALD1, PAOX, PAPSS2, PAQR6, PARG, PARP1, PARVB, PBX1, PCDH7, PCDH8, PCDHB5, PCK1, PCK2, PCSK6, PDCD11, PDCD4, PDE10A, PDE3A, PDE4B, PDE6G, PDE7B, PDE9A, PDGFA, PDGFB, PDGFC, PDGFRA, PDGFRB, PDGFRL, PDHX, PDIA4, PDK4, PDLIM5, PDP2, PDPK1, PDSS1, PDZK1IP1, PEBP1, PEG10, PEX5, PGF, PGLYRP1, PHF20L1, PHLDA1, PHLDA2, PHLDB1, PHLPP1, PIAS1, PIK3CB, PIK3CD, PIK3CG, PIK3R1, PIK3R2, PIK3R3, PIM1, PIP5K1A, PIWIL1, PKIG, PKLR, PLA2G4A, PLA2G5, PLA2G7, PLA2R1, PLAAT3, PLAAT4, PLAC8, PLAT, PLCB1, PLCB2, PLCXD1, PLD1, PLD2, PLD3, PLD4, PLEKHB1, PLEKHF2, PLEKHG6, PLIN1, PLK1, PLK2, PLK4, PLOD2, PLPP1, PLPP3, PLS3, PLSCR1, PLXNB2, PMAIP1, PML, PNOC, PNP, POFUT1, POLA1, POLD1, POLE, POLR1F, POLR2B, POLR2C, POLR2G, POLR2L, POLR3C, POU2F1, POU2F3, PPARG, PPIF, PPM1A, PPP1R15A, PPP1R18, PPP1R1A, PPP1R1B, PPP1R9B, PPP2CA, PPP2R1A, PPP2R5C, PPP2R5D, PPP5C, PRAME, PRC1, PRDM10, PRELID2, PRIM1, PRKACA, PRKACB, PRKAG3, PRKAR1B, PRKAR2B, PRKCA, PRKCZ, PRKG1, PRKG2, PRLR, PRM1, PRODH, PRODH2, PROM1, PRP4K, PRPF3, PRTN3, PRUNE2, PRX, PSD, PSEN1, PSENEN, PSG1, PSIP1, PSMA3, PSMA5, PSMB1, PSMB10, PSMB2, PSMB3, PSMB4, PSMB6, PSMB7, PSMB8, PSMB9, PSMC3, PSMC4, PSMD1, PSMD10, PSMD11, PSMD12, PSMD13, PSMD2, PSMD5, PSMD7, PSMD9, PSME1, PSME2, PSMG4, PSTPIP2, PTGDS, PTGER2, PTGES3, PTGR1, PTGR2, PTGS2, PTHLH, PTMA, PTP4A3, PTPN1, PTPRC, PTPRE, PTPRF, PTPRK, PTPRZ1, PTTG1, PURA, PVR, PXDN, PXT1, QSOX1, RAB11A, RAB18, RAB3D, RAB8A, RAB9A, RABEPK, RAC1, RAD51AP1, RAD51C, RAD9A, RAF1, RALA, RAN, RANBP6, RANGAP1, RAP1A, RAP1GAP, RAP1GAP2, RARB, RASGRP2, RASSF5, RBBP7, RBBP8, RBL1, RBM24, RBM38, RBMS3, RBMX, RBPMS, RCC2, RCN1, RDH16, REG1B, RELN, REM1, RERE, RFC2, RFC4, RFTN1, RGS1, RGS2, RGS20, RHBDL2, RHOB, RHOBTB1, RHOC, RHOQ, RHOXF2, RIGI, RIOX2, RIT1, RLF, RMI1, RMP64, RNASEH2A, RNF113A, RNF125, RNF144B, RNF19B, RNF32, RNF6, RPA2, RPL10, RPL12, RPL13, RPL14, RPL22, RPL24, RPL26L1, RPL27A, RPL28, RPL30, RPL32, RPL5, RPP40, RPS12, RPS20, RPS23, RPS27A, RPS28, RPS3, RPS3A, RPS4Y1, RPS5, RPS6KB1, RRAS2, RREB1, RRM2, RRM2B, RRP12, RRP15, RSL1D1, RSRP1, RSU1, RTN4, RTN4RL1, RUBCNL, RUNX2, RUVBL1, S100A11, S100A12, S100A14, S100A16, S100A8, S1PR1, SAA1, SAMD11, SAMD9L, SAMHD1, SAP30, SAP30BP, SAR1B, SCAMP5, SCPEP1, SDC1, SDHD, SDS, SEC16A, SEC24B, SEC31A, SEL1L3, SELENOH, SEMA3B, SENP5, SERPINA1, SERPINB10, SERPINE1, SESN2, SGF29, SGO2, SGPL1, SH2B1, SH2B3, SH2D1A, SH2D2A, SH2D4A, SH3BGRL3, SH3GL2, SH3YL1, SHANK2, SHC1, SHMT2, SIDT1, SIGLEC8, SIK1, SIL1, SIPA1, SIRT5, SKA2, SKIL, SKP1, SLC11A1, SLC12A2, SLC12A5, SLC12A6, SLC15A2, SLC19A1, SLC19A2, SLC22A1, SLC22A12, SLC22A5, SLC23A2, SLC25A3, SLC25A36, SLC25A47, SLC25A51, SLC25A6, SLC27A1, SLC27A2, SLC2A12, SLC2A2, SLC38A1, SLC38A2, SLC39A14, SLC39A6, SLC39A8, SLC43A1, SLC44A1, SLC44A5, SLC46A3, SLC4A5, SLC5A5, SLC6A2, SLC71A1, SLC7A1, SLC7A11, SLC7A2, SLC7A5, SLC7A8, SMAD3, SMARCD3, SMC1A, SMC3, SMC4, SMPD4, SMURF2, SMYD3, SNAI2, SNAP29, SNAPC2, SND1, SNRPN, SNX1, SNX5, SOBP, SOCS1, SOCS2, SOCS3, SOD1, SOHLH2, SORD, SORL1, SORT1, SOS1, SOST, SOWAHA, SOX4, SP100, SP3, SPMIP4, SPOCK2, SPOP, SPP1, SPTLC1, SQSTM1, SREBF2, SRP68, SRPK1, SRSF1, SRSF11, SRSF3, SRSF4, SRSF6, SRSF9, SSBP2, SSR1, ST3GAL1, ST6GAL1, ST6GALNAC3, STAM, STAT1, STAT5A, STC2, STMN2, STRADA, STX16, STXBP2, SUCLA2, SULF2, SULT1C2, SURF1, SUV39H1, SWT1, SYCE1, SYDE1, SYNGR3, SYTL3, SYTL5, TACC2, TACSTD2, TAF1, TAF1D, TAF4, TAF5, TAF6L, TAP2, TARS1, TAS2R20, TBC1D10C, TBP, TBR1, TBX21, TBXA2R, TCAIM, TCF25, TCF4, TCF7L1, TCF7L2, TCHH, TCIRG1, TCN2, TCP11L2, TEAD4, TESPA1, TEX19, TFAM, TFAP2B, TFAP2C, TFB2M, TFF1, TFF3, TFRC, TGFB1, TGFBI, TGFBR1, TGM2, THEM6, THUMPD3, TIGAR, TIMM17A, TINF2, TIPIN, TLCD4, TLNRD1, TLR3, TM4SF1, TM7SF2, TMCC1, TMED10, TMEFF1, TMEM147, TMEM204, TMEM231, TMEM26, TMEM37, TMEM43, TMPO, TMTC4, TMX1, TMX4, TNFAIP2, TNFAIP3, TNFRSF10C, TNFRSF12A, TNFRSF17, TNFRSF1B, TNFRSF21, TNFSF12, TNFSF13, TNFSF13B, TNFSF14, TNKS, TNNI1, TNPO1, TNRC6A, TOMM22, TOMM70, TOP1, TOP2A, TOP2B, TOP6BL, TOR3A, TOX3, TP53, TP53I11, TP53TG5, TP63, TPBG, TPD52L1, TPSD1, TPX2, TRABD, TRAF3, TRAF6, TRAK1, TRAPPC2L, TRIB2, TRIB3, TRIM22, TRIM28, TRIM3, TRIM45, TRIML2, TRMT1L, TRPC1, TSC22D2, TSHZ3, TSPAN1, TSPAN13, TSPAN9, TSPYL1, TTBK1, TTC17, TTR, TUBB2A, TUBB3, TUSC1, TXN, TXNDC5, TXNIP, TYMS, TYRP1, TYSND1, UBAP2L, UBE2C, UBE2D3, UBE2G1, UBE2G2, UBE2I, UBE2Q2, UBE2T, UBFD1, UBQLN2, UBR2, UBXN6, UCHL1, UCHL5, UFD1, UFM1, UGCG, UGT1A5, UGT1A6, UGT1A7, UGT2A1, ULK1, UMPS, USP31, USP32, UST, VAMP7, VAMP8, VASN, VAV1, VAV2, VCAM1, VCL, VDR, VEGFA, VIL1, VIPAS39, VOPP1, VSNL1, VWA2, VWA5A, WAS, WBP4, WDCP, WDR33, WDR45, WEE1, WIPF2, WWC1, WWTR1, XPO1, XRCC1, XRRA1, YBX3, YIPF4, YWHAZ, ZBTB1, ZBTB16, ZBTB45, ZCCHC9, ZFHX4, ZFP3, ZFP36, ZFP36L1, ZFP36L2, ZFP64, ZFTRAF1, ZFX, ZKSCAN3, ZMAT3, ZMIZ1, ZMYM2, ZMYND11, ZNF112, ZNF134, ZNF148, ZNF211, ZNF248, ZNF316, ZNF565, ZNF577, ZNF606, ZNF623, ZNF710, ZNF716, ZNF80, ZWINT
